Paper: PMC9423626
Gene lists read by software from the paper's tables and supplementary files (Rummagene). Names were converted to human gene symbols, whatever the organism studied; row order is not kept.

Column: pone.0273280.s007.xlsx-TAF-Unnamed_2
Caption: (60–90) (S6 Table). For all detected variants, the tumor allele frequency (TAF) is provided (**S7 Table**)  Tumor allele frequency (TAF) for detected genes.TAF = "Fraction of tumor alternate allele reads on the plus strand (TAP/(TAP+TAM))"; *, relapse.(XLSX)  Click here for additional data file
Genes (162): MTNR1B, ROS1, SUN2, AFP, RET, MN1, MEF2C, NFKB1, PLXNC1, MYBL2, TNK2, E2F2, ZNRF4, MEF2D, GLIPR1, ISOC2, IQGAP1, TMEM14B, FBLN1, HOXA1, PHLPP1, PTPRJ, SMYD3, WBP2, MAP2K4, BACH2, PRKDC, LMO3, KANK1, SUSD2, PTPN13, SHROOM3, ESRP1, NOTCH2, PHGDH, AKT1, IRF4, ALMS1, IRS2, MUC2, ALOX15, SULF1, USP9X, XIRP2, DUSP10, TMPRSS11A, TTN, ITGB1, FBP1, DLEC1, FOXQ1, DKK1, DLC1, HK2, MMP9, USP39, PML, G6PD, FAS, ZFHX3, DMD, LIF, MAPK7, ODF2, CDH2, BCL6B, ZEB2, HMMR, TES, RHBG, MED12, OR6C68, TP53BP1, MAP7D1, PSD3, UTRN, GLI2, CTTN, PLK2, STAG2, COL5A1, PDGFB, NUAK1, DSE, AKR1B10, OTX2, ARHGAP10, PHF20, FCRL1, UNC13A, USP15, CDH11, KIF14, WDR91, RIT1, RP1, ALK, BTG1, AHI1, PCDH20, RETSAT, ADAR, RAB22A, PHLDA2, TP53, UBQLN2, EIF3A, RSF1, HLA-DRB1, DMBT1, MET, FASN, GTPBP4, MCC, TCHP, PTPRG, MYBL1, ATF7IP, DNMT3A, MYCL, PRSS21, WDR7, PIK3CA, PRUNE2, SETBP1, CBX4, FLT3, USP6, OPLAH, EHMT2, CDC73, PELP1, NUP214, WDR75, DBH, SMARCA2, ERBB3, FOXC1, FLG, SLC2A1, KDM5C, TUSC2, TUSC3, NR1H4, UBD, WNT10A, LMO7, PGR, NOTCH3, ING1, GLI3, TGFB1, INPP4B, KRAS, ABCA2, FOXM1, MAP2K7, CREBBP, SULF2, IRS1, RELB, AP3S1

Column: pone.0273280.s005.xlsx-S5_Table-Unnamed_12
Caption: reported as being destructive resulting in a changed protein with an Oncoscore of ~0.60 (**S5 Table**)  Functional analysis results.Functional analysis results of the genes with somatic mutations was performed using GOSeq (1). The analysis was carried out separately for 18 primary tumor and 6 relapsed samples, performed based on the coding mutations. All genes with at least one somatic mutation (Tier 1-Tier 4) detected by the PCGR analysis were included. Information about number of samples with detected pathways and number of genes involved in the certain pathway is provided.(XLSX)  Click here for additional data file
Genes (5): UTRN, C2CD2L, DNASE2, CYP27C1, CEL
